Gene lists read by software from the paper's tables and supplementary files (Rummagene). Names were converted to human gene symbols, whatever the organism studied; row order is not kept.

Genes (25): TXN2, GPX2, SOD1, CAT, PRDX4, PRDX3, GPX3, PRDX1, HMOX1, TXN, PRDX6, GSS, SOD2, TXNIP, GPX8, GLRX, GPX1, PRDX5, GPX7, TXNRD3, TXNRD2, TXNRD1, GPX4, SOD3, SLC7A11
Column: pnas.2317846121.sapp.pdf-1-Antioxidant_Enzyme

Paper: PMC11572934
